Source: Rummagene, which extracts columns of genes from supplementary tables. Genes are given as human symbols even where the study used another organism, and not in the table's order.

Genes (24): AP2A1, APOA1, APOA4, ARF4, ARPC1B, C8G, C9, CKAP4, CLIC1, CP, DBNL, F2, GC, GSTO1, LAP3, LMNB1, MTHFD1, MVP, PDIA4, PGD, PLG, RPN2, SERPINF1, VTN
Column: CNS-27-101-s001.docx-2-Gene_name
Caption: no significant differences in sex, age, or risk factors between the two groups (Table **S1**)  Supplementary Material  Click here for additional data file

Genes (33): ACTN1, ACTN4, ALDH2, ANXA6, CAV1, COL1A1, COL4A1, COL4A2, CORO1C, DCN, FLNC, HSPB1, HSPB6, HSPG2, LAMB2, LMNA, LMOD1, LPP, MCAM, MYH11, MYL6, MYL9, MYLK, MYO1C, OGN, PDLIM7, RTN4, S100A6, TAGLN, TGM2, TINAGL1, VCL, VIM
Column: CNS-27-101-s001.docx-3-Gene_name
Caption: no significant differences in sex, age, or risk factors between the two groups (Table **S1**)  Supplementary Material  Click here for additional data file

Genes (19): ACTN1, ACTN4, ANXA6, CAV1, COL1A1, COL4A1, COL4A2, DCN, FLNC, HSPG2, LAMB2, LMOD1, MYH11, MYL6, MYL9, MYLK, PLG, VCL, VTN
Column: CNS-27-101-s001.docx-4-Gene_name
Caption: no significant differences in sex, age, or risk factors between the two groups (Table **S1**)  Supplementary Material  Click here for additional data file

Paper: PMC7804895
